Source: Rummagene, which extracts columns of genes from supplementary tables. Genes are given as human symbols even where the study used another organism, and not in the table's order.

Genes (40): AXIN2, B2M, BTK, CBL, CCR7, CD79B, CDH11, CR1, DCC, DDB2, EML4, ERG, HLA-A, HLA-B, IKZF3, IL7R, IRF1, IRF4, JAK1, LATS2, LOX, LTB, MET, MSI2, MYH11, NFKBIE, P2RY8, PCDH17, PDGFRB, PRF1, PRKD2, RBM10, SFMBT2, SP140, STAT6, TCF4, TLL1, WAS, ZEB1, ZNF521
Column: mmc3.xlsx-Sheet1-TEX-associated_genes

Paper: PMC9382263
